Gene lists read by software from the paper's tables and supplementary files (Rummagene). Names were converted to human gene symbols, whatever the organism studied; row order is not kept.

Genes (98): ADAM19 ADGRF1 AKR1C3 ALPK2 ANGPT2 ANKIB1 ANKRD22 ANXA10 AREG ARID5B BAMBI BDNF BMP4 CALB2 CAMK1D CD24 CHAC1 DDIT3 DDIT4 DPEP1 F3 FN1 FOLR1 GLIS3 HKDC1 HOXB9 HS3ST1 HTR7 ICAM1 ID2 ID3 IGF1R INPP4B ITGA2 ITGB8 KCNN4 KLRC4 KLRC4-KLRK1 KRT23 KRT7 KRTAP3-1 LARGE1 LIF LPAR1 MAMDC2 MATN2 MB21D2 MCAM MEF2C MITF MKX MPP7 NEDD9 NRIP1 OR51B5 PBX1 PCK2 PHGDH PLEKHA2 PLK2 PRPS1 PSAT1 PSG4 PXDN RHOBTB3 RINL RNF43 RPS6KA5 RTTN SATB1 SEMA3A SEMA3C SKIL SLC1A3 SLC1A4 SLC2A3 SLCO3A1 SORT1 ST6GALNAC2 SULT1C2 SUSD1 TCF25 TENM3 TES TGFB2 TNFRSF19 TNFSF18 TRIB3 TSC22D3 TSPAN1 TSPAN2 USP11 VSNL1 WWC2 ZBTB20 ZNF266 ZNF675 ZNF83
Column: pone.0130543.s006.xlsx-Sheet1-SYMBOL
Caption: possible KRAS-dependent transcriptional effects in both cell lines using Affymetrix DNA microarrays (S2 and **S3**)  Normalized Comparison of Microarray data from HAF1 and HAE6 cell lines under basal conditions (10% FBS).(XLSX)  Click here for additional data file

Genes (5): AKT1 BRAF KRAS NRAS PIK3CA
Column: pone.0130543.s007.docx-0-Gen
Caption: a clinical outcome for cancer therapy were sequenced in the three cell lines [22] (**S1 Table**)  Genes and codons sequenced for detection of somatic mutations in CRC cell lines.(DOCX)  Click here for additional data file

Paper: PMC4482484
